Paper: PMC9730604
Gene lists read by software from the paper's tables and supplementary files (Rummagene). Names were converted to human gene symbols, whatever the organism studied; row order is not kept.

Column: 12885_2022_Article_10383.nxml--Genes
Caption: with higher stages showed lower expression of NOTCH4 (stage III vs. Stage II; p-value: 0.001**5**)  Correlation between Notch signaling gene expression and their DNA methylation status in breast cancerARRB1CCND1CUL1DLL1DTX1DTX2DTX4FBXW11FZD1FZD5FZD7HES1HEYLKAT2ALFNG
Genes (10): APH1A, ARRB1, DTX2, FZD5, HEYL, JAG1, KAT2A, ST3GAL6, TCF7L2, WNT2

Column: 12885_2022_Article_10383.nxml--Genes_1
Genes (9): DLL1, DTX4, FBXW11, FZD7, HES1, MAML2, PSENEN, SKP1, WNT5A

Column: 12885_2022_Article_10383.nxml--Genes_2
Genes (9): CCND1, CUL1, DTX1, FZD1, LFNG, PPARD, PSEN2, RBX1, SAP30

Column: 12885_2022_Article_10383.nxml--Gene_name
Genes (16): APH1A, MAML2, NOTCH1, NOTCH2, NOTCH3, PPARD, PRKCA, PSEN2, PSENEN, RBX1, SAP30, SKP1, ST3GAL6, TCF7L2, WNT2, WNT5A

Column: 12885_2022_Article_10383.nxml--Gene_name_1
Genes (15): ARRB1, CCND1, CUL1, DLL1, DTX1, DTX2, DTX4, FBXW11, FZD1, FZD5, FZD7, HES1, HEYL, KAT2A, LFNG
